Gene lists read by software from the paper's tables and supplementary files (Rummagene). Names were converted to human gene symbols, whatever the organism studied; row order is not kept.

Genes (83): ATF2, ATF3, ATF7, ATOH7, BACH2, BHLHE22, BHLHE23, CDX1, CDX2, CDX4, CREB1, CREM, EBF1, EBF3, FOS, FOSL1, FOXB1, FOXC1, FOXC2, FOXD2, FOXE1, FOXF2, GFI1, GLIS3, GSC, GSC2, HAND2, HOXA10, HOXA13, HOXB13, HOXB9, HOXC10, HOXC11, HOXC12, HOXC13, HOXC9, HOXD10, HOXD11, HOXD12, HOXD13, HOXD9, INSM1, JUN, JUND, MEF2B, MEF2C, MEF2D, MSC, MSGN1, MXI1, MYF5, MYF6, MZF1, NEUROD1, NEUROD2, NEUROG1, NEUROG2, NFE2, OLIG1, OLIG2, OLIG3, OTX2, PITX1, PITX2, PITX3, PLAG1, PLAGL2, RBPJ, RELB, RFX2, RHOXF1, SMAD3, SMAD5, SRF, STAT3, TBP, TFAP4, TWIST1, VEZF1, ZBTB18, ZNF16, ZNF410, ZNF75D
Column: mmc4.xlsx-Interstitial_cells-Unnamed_6

Genes (78): ASCL1, ATF6, BHLHE40, BHLHE41, CLOCK, CREB3L4, EGR1, EGR2, EGR3, EGR4, FERD3L, FIGLA, FOXA1, FOXA2, FOXA3, FOXB1, FOXC1, FOXC2, FOXD1, FOXD2, FOXE1, FOXF2, FOXG1, FOXI1, FOXK1, FOXK2, FOXL1, FOXN3, FOXO3, FOXO4, FOXO6, FOXP1, FOXP2, FOXP3, HES2, HES5, HES6, HES7, HEY1, HEY2, HIF1A, LMX1A, MAF, MAFA, MAFF, MAFG, MAX, MEIS1, MEIS2, MNT, MSC, MYC, MYF5, MYF6, MYOD1, MYOG, NEUROD1, NHLH1, NHLH2, NKX2-5, NRL, PBX3, PKNOX1, PKNOX2, SOHLH2, TFAP4, TGIF1, TGIF2, TGIF2LX, TGIF2LY, TP53, TP63, TP73, ZBTB12, ZNF263, ZNF317, ZNF341, ZNF75D
Column: mmc4.xlsx-Podocytes-Unnamed_6

Genes (16): CUX1, ESR1, ESR2, MEIS2, MEIS3, NR1D1, NR1H4, NR2C1, NR2F1, NR2F2, NR4A2, NR6A1, PKNOX1, PPARG, RORA, ZBTB6
Column: mmc4.xlsx-Gonadal_primordia-Unnamed_6

Genes (124): ALX3, ARGFX, BARX2, CUX1, CUX2, DRGX, DUX4, EGR2, EGR3, ESX1, EVX1, FOXA1, FOXA2, FOXA3, FOXB1, FOXC1, FOXC2, FOXD1, FOXD2, FOXE1, FOXF2, FOXG1, FOXI1, FOXK1, FOXK2, FOXL1, FOXN3, FOXO3, FOXO4, FOXO6, FOXP1, FOXP2, FOXP3, GLI2, GLI3, HES5, HES7, HESX1, HIC2, HMBOX1, HOXA1, HOXA4, HOXA5, HOXA6, HOXA7, HOXA9, HOXB3, HOXB4, HOXB5, HOXB6, HOXB7, HOXB8, HOXC4, HOXC8, HOXD4, HOXD8, LEF1, LHX1, LHX5, LHX6, LMX1A, LMX1B, MAF, MAFA, MEOX1, MEOX2, MIXL1, MNX1, MSANTD3, NKX2-2, NKX2-5, NKX2-8, NKX6-1, NKX6-2, NKX6-3, NR1D1, NR1D2, NR1H4, NR2C2, NR3C2, ONECUT1, ONECUT2, ONECUT3, PAX1, PAX3, PAX5, PAX6, PAX7, PAX9, PBX1, PBX3, PKNOX1, PKNOX2, POU4F1, POU4F2, POU4F3, POU6F1, RAX, RORB, RORC, RXRB, RXRG, SHOX, SIX1, SIX2, TBXT, TCF7, TCF7L1, TCF7L2, TEAD1, TEAD2, TGIF1, TGIF2LX, TGIF2LY, THAP1, THRB, TP53, TP63, TP73, UNCX, VAX1, VAX2, ZNF263, ZNF684
Column: mmc4.xlsx-Mesonephroi-Unnamed_6

Genes (169): ARNT2, ATF6, BCL6, BCL6B, BHLHE40, BHLHE41, CLOCK, CREB3, CREB3L1, CREB3L4, CREM, E2F7, E2F8, EHF, ELF1, ELF2, ELF3, ELF4, ELK1, ELK3, ELK4, ERF, ERG, ESR1, ESR2, ETS1, ETS2, ETV1, ETV2, ETV3, ETV4, ETV5, FEV, FLI1, FOXA1, FOXA2, FOXA3, FOXD1, FOXE1, FOXF2, FOXG1, FOXH1, FOXI1, FOXK1, FOXK2, FOXL1, FOXN3, FOXO3, FOXO4, FOXO6, FOXP1, FOXP2, FOXP3, GABPA, GCM1, GCM2, GMEB2, HES1, HES2, HES5, HES6, HES7, HEY1, HEY2, HIF1A, HINFP, IKZF1, IRF2, IRF3, IRF5, IRF7, IRF8, IRF9, MAF, MAFA, MAX, MEF2A, MEF2B, MEF2C, MEF2D, MEIS2, MEIS3, MLXIPL, MNT, MTF1, MXI1, MYB, MYC, MYCN, NEUROD1, NFAT5, NFATC1, NFATC2, NFATC3, NFATC4, NFIA, NFIX, NFKB1, NFKB2, NR1D1, NR1D2, NR1H4, NR1I2, NR1I3, NR2C1, NR2C2, NR2F1, NR3C1, NR3C2, NR4A1, NRL, OSR2, OVOL1, OVOL2, PAX5, PBX3, PKNOX1, PPARD, PPARG, PRDM4, RARA, RBPJ, REL, RELA, REST, RFX7, RORB, RORC, RREB1, RXRB, SOHLH2, SOX12, SOX13, SOX14, SOX15, SOX18, SOX2, SOX21, SOX8, SOX9, SPDEF, SREBF1, SRY, STAT1, STAT3, TBP, TBXT, TCFL5, TFEC, TGIF2LX, TGIF2LY, THAP1, THRB, TP73, VDR, XBP1, ZBTB12, ZBTB32, ZBTB7A, ZKSCAN1, ZKSCAN5, ZNF140, ZNF282, ZNF317, ZNF384, ZNF528, ZNF682, ZNF75D, ZSCAN4
Column: mmc4.xlsx-Endothelial_cells-Unnamed_6

Genes (236): ARGFX, ATF6, BACH1, BARHL1, BARHL2, BARX2, BCL6B, BHLHE40, BHLHE41, CLOCK, CREB3, CREB3L1, CREB3L4, CUX1, CUX2, DBP, DLX5, DRGX, DUX4, ESR1, ESR2, ESX1, EVX1, EVX2, FIGLA, FOSL1, FOSL2, FOXA1, FOXA2, FOXA3, FOXD1, FOXG1, FOXI1, FOXK1, FOXK2, FOXL1, FOXN3, FOXO3, FOXO4, FOXO6, FOXP1, FOXP3, GCM1, GMEB2, GRHL1, GRHL2, HES1, HES2, HES5, HES6, HES7, HESX1, HEY1, HEY2, HIC2, HIF1A, HLF, HMBOX1, HNF1A, HNF1B, HNF4A, HNF4G, HOXA1, HOXA4, HOXA5, HOXA6, HOXA7, HOXA9, HOXB3, HOXB4, HOXB5, HOXB6, HOXB7, HOXB8, HOXC4, HOXC8, HOXD4, HOXD8, HSF1, IRF5, IRF6, ISL2, JUND, KLF10, KLF6, LHX1, LHX5, LHX6, LMX1A, LMX1B, MAF, MAFA, MAFF, MAFG, MAFK, MAX, MEOX1, MEOX2, MGA, MIXL1, MNT, MNX1, MSANTD3, MTF1, MYB, MYBL1, MYBL2, MYC, NFAT5, NFATC1, NFATC2, NFATC3, NFE2, NFIL3, NFIX, NFKB1, NFKB2, NKX2-2, NKX2-3, NKX2-5, NKX2-8, NKX6-1, NKX6-2, NKX6-3, NOTO, NR1D1, NR1D2, NR1H4, NR1I2, NR1I3, NR2C2, NR2F1, NR3C1, NR3C2, NR4A1, ONECUT1, ONECUT2, ONECUT3, OSR1, OSR2, PAX1, PAX3, PAX5, PAX6, PAX7, PAX9, PBX3, PKNOX1, POU1F1, POU2F1, POU2F2, POU2F3, POU3F3, POU3F4, POU4F1, POU4F2, POU4F3, POU5F1, POU5F1B, POU6F1, PPARD, PPARG, RARA, RAX, REL, RELA, RELB, REST, RFX1, RFX2, RFX3, RFX4, RFX5, RFX7, RORB, RORC, RXRB, RXRG, SCRT1, SCRT2, SHOX, SIX1, SNAI1, SNAI2, SNAI3, SOHLH2, SOX21, SP1, SREBF1, TBX15, TBX19, TBX3, TBXT, TCF3, TCF4, TCF7L1, TEAD1, TEAD2, TEAD3, TEAD4, TEF, TFAP2A, TFAP2B, TFAP2C, TFAP2E, TFCP2, TFEC, THAP1, THRB, TP53, TP63, TP73, UNCX, VAX1, VAX2, VDR, VENTX, XBP1, ZBTB12, ZBTB26, ZBTB32, ZBTB6, ZEB1, ZIC1, ZIC4, ZKSCAN1, ZNF136, ZNF140, ZNF24, ZNF341, ZNF449, ZNF528, ZNF652, ZNF682, ZSCAN29, ZSCAN4
Column: mmc4.xlsx-Kidney_tubules-Unnamed_6

Genes (40): CDX1, CDX2, CDX4, CUX1, CUX2, GFI1, GLI2, HOXB9, HOXC10, HOXC11, HOXC9, HOXD10, HOXD12, HOXD9, KLF11, KLF13, KLF14, LEF1, MEIS1, MEIS2, MEIS3, NFYC, NR2C2, PAX3, PAX7, PBX1, PBX2, SP1, SP3, SP4, SP8, TCF7, TCF7L1, TCF7L2, TEAD1, TEAD2, TEAD3, TEAD4, ZNF136, ZNF263
Column: mmc4.xlsx-Mesothelial_cells-Unnamed_6

Genes (57): ARNT2, ATF7, BHLHE40, BHLHE41, CREB3, CREM, E2F1, E2F2, E2F3, E2F4, ELF2, ELF4, ELK1, ELK3, ELK4, ERF, ETS1, ETS2, ETV3, ETV5, FEV, FLI1, GATA1, GATA2, GATA3, GATA4, GATA5, GATA6, KLF10, KLF11, KLF13, KLF14, KLF16, KLF2, KLF6, KLF9, MEIS1, MITF, MLX, MLXIPL, NFYA, NFYB, NFYC, RUNX2, SP1, SP3, SP4, SP8, SP9, SPDEF, TFE3, TFEB, TFEC, YY1, YY2, ZBTB7A, ZFP42
Column: mmc4.xlsx-High-Ribosome_cells-Unnamed_6

Genes (227): ALX3, ARGFX, ASCL1, ATF2, ATF3, ATF6, ATF7, BARHL2, BARX1, BCL6B, BHLHE22, CDX1, CDX2, CDX4, CENPB, CREB1, CREB3L1, CREB3L4, CREM, CUX1, CUX2, DBP, DLX5, DLX6, DPRX, DRGX, DUX4, DUXA, E2F8, EMX1, ESR2, EVX1, FERD3L, FOXH1, FOXN3, GCM1, GCM2, GFI1, GLIS2, GMEB2, GSX2, HAND2, HES1, HES2, HES5, HES7, HESX1, HEY1, HIC2, HIF1A, HOXA1, HOXA10, HOXA2, HOXA4, HOXA5, HOXA6, HOXA7, HOXA9, HOXB13, HOXB2, HOXB5, HOXB6, HOXB7, HOXB8, HOXB9, HOXC10, HOXC11, HOXC8, HOXD11, HOXD13, HOXD3, HOXD8, HOXD9, INSM1, ISL2, JUN, KLF16, KLF17, KLF4, KLF5, KLF9, LHX1, LHX2, LHX5, LIN54, LMX1A, LMX1B, MAFF, MAZ, MEF2A, MEF2B, MEF2D, MEIS1, MEIS2, MEIS3, MEOX2, MITF, MIXL1, MLX, MNX1, MSGN1, MTF1, MXI1, MYOG, NEUROD1, NEUROD2, NEUROG1, NEUROG2, NFAT5, NFATC1, NFATC3, NFATC4, NFIL3, NFYB, NFYC, NHLH1, NHLH2, NKX6-1, NKX6-2, NR1D1, NR1D2, NR1H4, NR1I2, NR1I3, NR2C1, NR2C2, NR2F1, NR3C1, NR3C2, NR4A1, NRF1, NRL, OLIG1, OLIG3, ONECUT1, ONECUT2, ONECUT3, OSR1, OSR2, OTX1, OVOL2, PAX3, PAX5, PAX7, PBX1, PBX3, PDX1, PHOX2A, PHOX2B, PKNOX1, PKNOX2, PLAG1, POU4F1, POU4F2, POU4F3, PPARD, PROP1, RARA, RAX, RELB, REST, RFX1, RFX2, RFX3, RFX4, RFX5, RFX7, RHOXF1, RORB, RORC, RREB1, RXRB, RXRG, SHOX, SOX10, SOX12, SOX13, SOX14, SOX15, SOX18, SOX2, SOX21, SOX4, SOX8, SOX9, SP9, SREBF2, SRY, TBP, TCFL5, TEF, TFAP2A, TFAP2B, TFAP2C, TFAP2E, TGIF1, TGIF2, TGIF2LX, TGIF2LY, THAP1, THRB, UNCX, VAX1, VAX2, VENTX, VEZF1, XBP1, YY1, ZBED1, ZBTB32, ZFP42, ZFP57, ZNF143, ZNF148, ZNF16, ZNF24, ZNF282, ZNF317, ZNF341, ZNF382, ZNF410, ZNF449, ZNF460, ZNF528, ZNF682, ZNF740, ZSCAN4
Column: mmc4.xlsx-Glial-Neuronal_cells-Unnamed_6

Genes (174): ARNT2, ATF3, ATF4, ATF6, ATF7, BACH1, BACH2, BATF, BATF3, BCL6B, BHLHE40, BHLHE41, CEBPA, CEBPB, CEBPD, CEBPE, CEBPG, CLOCK, CREB1, CREB3, CREB3L1, CREB3L4, CREM, DBP, EHF, ELF1, ELF2, ELF3, ELF4, ELF5, ELK1, ELK3, ELK4, ERF, ERG, ETS1, ETS2, ETV3, ETV5, ETV6, FERD3L, FEV, FLI1, FOS, FOSL1, FOSL2, GABPA, GMEB2, HES1, HES2, HES5, HES6, HES7, HEY1, HEY2, HIF1A, HLF, HSF1, HSF4, IKZF1, IRF1, IRF2, IRF3, IRF4, IRF5, IRF6, IRF7, IRF8, IRF9, JDP2, JUN, JUNB, JUND, KLF10, KLF14, KLF2, KLF6, KLF9, MAF, MAFA, MAFF, MAFG, MAFK, MAX, MEF2A, MEF2B, MEF2C, MEF2D, MITF, MLX, MLXIPL, MNT, MSANTD3, MTF1, MXI1, MYB, MYC, MYCN, MZF1, NFE2, NFE2L1, NFIL3, NFKB1, NFKB2, NFYA, NFYB, NFYC, NR1I2, NR1I3, NR3C1, NR3C2, NRL, OSR1, OSR2, PAX5, PBX3, PKNOX1, PKNOX2, PPARG, PRDM4, PROX1, REL, RELA, RFX7, RORC, RREB1, RUNX1, RUNX2, RUNX3, SOHLH2, SP1, SP3, SP4, SPDEF, SPI1, SPIB, SPIC, SREBF1, STAT1, STAT3, TBP, TCFL5, TEF, TFCP2, TFE3, TFEB, TFEC, TGIF2LX, TGIF2LY, THAP11, TP53, TP63, TP73, USF1, USF2, VDR, XBP1, YY1, YY2, ZBTB12, ZBTB26, ZBTB32, ZBTB7A, ZFP42, ZKSCAN1, ZKSCAN5, ZNF140, ZNF143, ZNF274, ZNF317, ZNF341, ZNF382, ZNF449, ZNF528
Column: mmc4.xlsx-Immune_cells-Unnamed_6

Genes (65): ASCL1, CLOCK, DMRT3, DMRTA2, DMRTC2, EGR1, EGR2, EGR3, EGR4, ESR1, ESR2, ESRRA, ESRRB, FERD3L, FIGLA, GATA1, HES5, HEY1, HLTF, KLF16, LEF1, LMX1A, MEIS1, MEIS2, MYOD1, MYOG, NFIA, NFIB, NFIC, NFIX, NHLH1, NHLH2, NKX2-5, NR2C1, NR2F2, NR4A2, NR5A1, NR6A1, PAX1, PAX5, PAX9, PKNOX2, PPARG, RORA, SCRT1, SCRT2, SNAI1, SNAI2, SNAI3, SOHLH2, SP3, SP8, TCF3, TCF4, TCF7, TCF7L1, TCF7L2, TGIF1, TGIF2, TGIF2LX, TGIF2LY, ZBTB6, ZEB1, ZNF263, ZNF740
Column: mmc4.xlsx-Supporting_cells-Unnamed_6

Genes (89): ALX3, ARGFX, BARX1, BSX, DLX5, DLX6, DPRX, DRGX, EMX1, EMX2, EN1, EN2, ESX1, EVX1, EVX2, FIGLA, GATA1, GBX1, GBX2, GSC, GSC2, GSX1, GSX2, HESX1, HOXA1, HOXA2, HOXA4, HOXA5, HOXA6, HOXA7, HOXB2, HOXB3, HOXB5, HOXB6, HOXB7, HOXB8, HOXC8, HOXD3, HOXD8, HOXD9, ISL2, ISX, KLF13, LBX1, LBX2, LEF1, LHX1, LHX2, LHX5, LHX6, LHX9, MEOX1, MEOX2, MIXL1, MNX1, MSC, MSX1, MSX2, MYF6, NFYC, NKX6-1, NKX6-2, NKX6-3, NOTO, NR6A1, OTX1, OTX2, PAX4, PDX1, PITX1, PITX2, PITX3, POU6F2, PRRX1, PRRX2, RAX, RAX2, RORA, SHOX, TCF7L2, TLX2, UNCX, VAX1, VAX2, VENTX, VSX1, VSX2, ZBTB6, ZNF410
Column: mmc4.xlsx-Epithelial_cells-Unnamed_6

Genes (332): ARNT2, BARHL1, BARHL2, BARX1, BCL6, BCL6B, BHLHE40, BHLHE41, CENPB, CLOCK, CREB3L1, CTCF, CTCFL, CUX1, CUX2, DBP, DLX5, DMRT3, DPRX, DRGX, DUX4, E2F1, E2F2, E2F3, E2F4, E2F6, E2F7, E2F8, EGR1, EGR2, EGR3, EGR4, EOMES, ESR1, EVX1, EVX2, FERD3L, FIGLA, FOXA1, FOXA2, FOXA3, FOXB1, FOXC1, FOXC2, FOXD1, FOXD2, FOXE1, FOXF2, FOXG1, FOXH1, FOXI1, FOXK1, FOXK2, FOXL1, FOXN3, FOXO3, FOXO4, FOXO6, FOXP1, FOXP2, FOXP3, GATA1, GCM1, GCM2, GFI1, GLI3, GLIS1, GLIS2, GMEB2, GRHL1, GRHL2, GSC, GSC2, HES1, HES2, HES5, HES6, HES7, HEY1, HEY2, HIC2, HIF1A, HINFP, HLF, HLTF, HMBOX1, HNF4G, HOXA1, HOXA10, HOXA4, HOXA5, HOXA6, HOXA7, HOXA9, HOXB13, HOXB5, HOXB6, HOXB7, HOXB8, HOXC11, HOXC12, HOXC8, HOXD11, HOXD12, HOXD8, HSF1, HSF2, HSF4, INSM1, IRF1, IRF2, IRF3, IRF4, IRF5, IRF6, IRF7, IRF8, IRF9, ISL2, KLF10, KLF11, KLF13, KLF14, KLF15, KLF16, KLF2, KLF3, KLF4, KLF5, KLF6, KLF9, LEF1, LHX1, LIN54, LMX1A, MAFF, MAFG, MAZ, MEIS1, MEIS2, MEIS3, MGA, MNT, MSANTD3, MTF1, MYB, MYBL1, MYBL2, MYOD1, NFAT5, NFATC1, NFATC2, NFATC3, NFATC4, NFIA, NFIL3, NFKB1, NFKB2, NFYA, NFYB, NFYC, NHLH2, NKX2-2, NKX2-3, NKX2-5, NKX2-8, NKX6-3, NR1H4, NR1I2, NR1I3, NR3C1, NR3C2, NR4A1, NRF1, ONECUT1, ONECUT2, ONECUT3, OSR1, OSR2, OTX1, OTX2, OVOL1, OVOL2, PAX3, PAX6, PAX7, PBX1, PBX3, PITX1, PITX2, PITX3, PKNOX1, PKNOX2, PLAG1, PLAGL2, POU1F1, POU2F1, POU2F2, POU2F3, POU3F1, POU3F2, POU3F3, POU3F4, POU4F1, POU4F2, POU4F3, POU5F1, POU5F1B, PRDM1, PRDM4, PROX1, RARA, RBPJ, RELB, REST, RFX1, RFX3, RFX5, RFX7, RHOXF1, RREB1, RUNX2, RUNX3, SCRT1, SCRT2, SMAD3, SMAD5, SNAI1, SNAI2, SNAI3, SOHLH2, SOX10, SOX12, SOX13, SOX14, SOX15, SOX18, SOX2, SOX21, SOX4, SOX8, SOX9, SP1, SP2, SP3, SP4, SP8, SP9, SRY, TBP, TBR1, TBX1, TBX15, TBX18, TBX19, TBX2, TBX20, TBX21, TBX3, TBX4, TBX5, TBX6, TBXT, TCF3, TCF4, TCF7, TCF7L1, TCF7L2, TCFL5, TEF, TFAP2A, TFAP2B, TFAP2C, TFAP2E, TFCP2, TFDP1, TGIF1, TGIF2, TGIF2LX, TGIF2LY, THAP1, TP53, TP63, TP73, VAX1, VAX2, VDR, VENTX, YY1, YY2, ZBED1, ZBTB12, ZBTB14, ZBTB26, ZBTB32, ZBTB33, ZBTB6, ZBTB7B, ZBTB7C, ZEB1, ZFP42, ZFP57, ZIC1, ZIC3, ZIC4, ZIC5, ZKSCAN1, ZKSCAN5, ZNF135, ZNF136, ZNF140, ZNF148, ZNF16, ZNF24, ZNF263, ZNF274, ZNF282, ZNF317, ZNF341, ZNF354C, ZNF382, ZNF384, ZNF449, ZNF460, ZNF528, ZNF652, ZNF682, ZNF684, ZNF740, ZNF75D, ZSCAN29, ZSCAN4
Column: mmc4.xlsx-Germ_cells-Unnamed_6

Genes (2162): AASDH, ABCA1, ABCA2, ABCC1, ABCD3, ABCD4, ABCE1, ABHD17B, ABHD2, ABI1, ABL1, ABLIM1, ABTB3, ACAD9, ACAP2, ACAT1, ACO1, ACO2, ACP1, ACSL3, ACSS3, ACTB, ACTG1, ACTN1, ACTR3, ACVR1, ACVR2A, ACVR2B, ADAM10, ADAM12, ADAM23, ADAM9, ADAMTS12, ADAMTS18, ADAMTS19, ADAMTS20, ADAMTS6, ADAMTSL1, ADARB1, ADD1, ADD3, ADGRB3, ADGRL2, ADGRL3, ADH4, ADK, ADNP, ADSS2, AEBP2, AFAP1, AFF2, AFF4, AFG2A, AFG3L2, AGAP1, AGL, AGO2, AGPAT4, AGPS, AGRN, AHCTF1, AHDC1, AHI1, AIF1L, AIMP1, AKAP1, AKAP11, AKAP12, AKAP6, AKIRIN2, AKT1, ALCAM, ALDH1A2, ALDH1A3, ALDH7A1, ALG12, ALG6, ALX1, AMBRA1, AMD1, AMH, AMMECR1, ANAPC10, ANK2, ANK3, ANKIB1, ANKRD10, ANKRD44, ANLN, ANO1, ANO5, ANOS1, ANP32E, ANTXR2, ANXA1, AP1S2, AP2A2, AP3B1, AP4E1, APBA2, APC, APLP2, APOA1, APOO, APOOL, APP, AQR, ARB2A, ARCN1, ARF1, ARF4, ARFGAP3, ARFGEF1, ARFIP1, ARGLU1, ARHGAP10, ARHGAP11B, ARHGAP17, ARHGAP21, ARHGAP28, ARHGAP29, ARHGAP39, ARHGAP42, ARHGAP5, ARHGAP6, ARHGEF3, ARHGEF7, ARID1B, ARID2, ARID4B, ARID5B, ARL15, ARL5B, ARPP19, ARPP21, ARRDC3, ARSJ, ARVCF, ASAP1, ASAP2, ASCC3, ASF1A, ASPM, ASXL3, ATAD2, ATAD5, ATF3, ATF4, ATF6, ATF7IP, ATG16L1, ATG2B, ATG5, ATL2, ATM, ATOSA, ATP11A, ATP11B, ATP13A3, ATP1A1, ATP1B1, ATP1B3, ATP2A2, ATP5F1B, ATP5F1C, ATP6AP1, ATP6V0C, ATP6V1A, ATP6V1C1, ATP8A1, ATR, ATRN, ATRNL1, ATXN10, ATXN2, AURKA, AUTS2, AZIN1, B4GALT6, BABAM2, BACE2, BAG3, BARD1, BASP1, BAZ1B, BAZ2B, BBS9, BBX, BCAS3, BCKDHB, BCL11A, BCL11B, BCL2, BCLAF1, BCOR, BCR, BEND5, BICD1, BICD2, BIN1, BIRC6, BLOC1S5, BLTP1, BLTP3B, BMAL2, BMP5, BMPER, BMPR1A, BMPR1B, BMPR2, BMS1, BNC2, BORA, BRCA1, BRCA2, BRD1, BRD10, BRD7, BRD8, BRF1, BRINP1, BRIP1, BRIX1, BRSK1, BSG, BTAF1, BTBD9, BTF3L4, BTG1, BTRC, BUB1, BUB1B, BUB3, BZW2, C2CD2L, C2CD5, C4BPA, CABIN1, CACHD1, CACNA1C, CACNA1D, CACNA1H, CACNA2D1, CACNA2D3, CACNB2, CACNG3, CADM1, CADM2, CALCRL, CALM1, CALM2, CALR, CAMK2D, CAMKMT, CAMSAP1, CAMSAP2, CAND1, CANX, CAPN6, CAPRIN1, CAPZA2, CARMIL1, CARS1, CASK, CASP3, CAST, CBLB, CBX3, CCDC170, CCDC171, CCDC66, CCDC80, CCDC85C, CCDC88A, CCDC88C, CCDC91, CCN1, CCNB1, CCNC, CCND1, CCNG2, CCNI, CCNK, CCPG1, CCSER1, CCSER2, CCT2, CCT4, CCT5, CCT6A, CCT8, CCZ1, CD109, CD164, CD164L2, CD47, CD81, CDC14A, CDC20, CDC25B, CDC42, CDC42SE2, CDC45, CDC50A, CDC5L, CDCA4, CDCA7L, CDH11, CDH18, CDH2, CDH4, CDH6, CDH8, CDK1, CDK14, CDK17, CDK6, CDK8, CDKAL1, CDKL5, CDV3, CEBPZ, CELF2, CENPC, CENPE, CENPF, CENPH, CENPI, CENPK, CENPP, CEP112, CEP120, CEP128, CEP135, CEP162, CEP170, CEP192, CEP350, CEP44, CEP55, CERK, CERS6, CGNL1, CHAF1A, CHCHD3, CHD2, CHD7, CHLSN, CHM, CHN1, CHRM3, CHST15, CHSY3, CIP2A, CIT, CKAP2, CKAP4, CKAP5, CKB, CLASP1, CLCN3, CLIC4, CLINT1, CLIP1, CLK1, CLPTM1L, CLSTN1, CLTC, CLTCL1, CMIP, CMSS1, CNBP, CNKSR2, CNN3, CNOT1, CNOT4, CNOT7, CNTLN, CNTN4, CNTN6, CNTNAP5, CNTRL, COBLL1, COL12A1, COL1A1, COL1A2, COL26A1, COL3A1, COL4A1, COL4A2, COL5A1, COL5A2, COL6A2, COLEC12, COMMD1, COMMD10, COPB1, COPB2, COPS2, COPS3, CORIN, CP, CPAMD8, CPEB2, CPLANE1, CPNE1, CPNE4, CPQ, CPSF6, CPT1A, CRADD, CREB5, CRIM1, CRISPLD1, CRNKL1, CROT, CRPPA, CSDE1, CSE1L, CSMD1, CSNK1A1, CSTPP1, CTCF, CTDSPL, CTNNA2, CTNNAL1, CTNNB1, CTNND2, CTR9, CTSC, CTTN, CTTNBP2, CUL1, CUL3, CUL4A, CUL4B, CUX1, CUX2, CWC27, CWF19L2, CXCL12, CXXC5, CYFIP1, CYP17A1, CYP27C1, CYRIA, CYRIB, DAAM1, DAAM2, DACH1, DACH2, DAG1, DAPK1, DARS1, DAZAP1, DBN1, DCAF1, DCAF12L2, DCAF5, DCBLD2, DCDC2, DCK, DCLK1, DCP1A, DCP2, DCUN1D1, DCX, DDX1, DDX10, DDX24, DDX3X, DDX46, DDX5, DDX6, DEK, DENND1A, DENND2B, DENND4A, DENND4C, DEPDC1B, DGCR8, DGKB, DGKH, DGKQ, DHRS3, DHRS7, DHX15, DHX29, DHX36, DHX37, DIAPH2, DIAPH3, DICER1, DIDO1, DIP2C, DISP1, DLC1, DLD, DLG1, DLG5, DLGAP5, DMD, DMRT1, DMXL1, DNA2, DNAAF9, DNAJA1, DNAJA2, DNAJA4, DNAJB14, DNAJB6, DNAJC1, DNAJC10, DNAJC3, DNM1, DNM1L, DNM3, DOCK1, DOCK4, DOCK7, DOK6, DPF3, DPH6, DPP10, DPYD, DPYSL2, DSCC1, DSP, DST, DTNA, DTNBP1, DYNC1H1, DYNC1LI1, DYNC2H1, EBNA1BP2, ECPAS, ECT2, EDIL3, EDNRB, EEA1, EEF1A1, EEF1B2, EEF1D, EEF2, EFL1, EFNA5, EFNB1, EFNB2, EGFLAM, EGFR, EHBP1, EHD3, EIF1AX, EIF2A, EIF2AK3, EIF2AK4, EIF2S1, EIF2S2, EIF2S3, EIF3A, EIF3E, EIF3H, EIF3M, EIF4A2, EIF4G1, EIF4G2, EIF4H, EIF5, EIF5A2, ELAVL1, ELAVL4, ELF1, ELOVL7, ELP4, EMB, EMILIN2, EML1, EML4, ENO1, ENOX1, EP400, EPB41L3, EPB41L5, EPC1, EPHA4, EPHA5, EPHA7, EPHB1, EPHB6, EPN2, EPRS1, EPS8, ERBIN, ERC1, ERC2, ERCC6, ERCC6L2, ERCC8, ERGIC2, ERICH1, ERLIN2, ERP29, ERP44, ESR1, ESRRG, ESYT2, ETFA, ETFDH, ETNK1, ETV6, EVC, EVC2, EVI5, EXOC1, EXOC4, EXOC6, EXT2, EYA1, EYA3, EZH2, EZR, FAF1, FAM120A, FAM13A, FAM168A, FAM169A, FAM171A1, FAM184A, FAM3C, FAM53A, FANCC, FANCL, FAR1, FARP1, FARS2, FASN, FAT1, FAT4, FAU, FBN2, FBN3, FBXL17, FBXL2, FBXL4, FBXL7, FBXO38, FBXO39, FBXO9, FBXW7, FER, FERMT1, FGD5, FGF12, FGF14, FGFR1, FGFR2, FGFR3, FGFRL1, FGGY, FH, FHIP2A, FHIT, FHOD3, FIGN, FKBP3, FKBP4, FLNB, FLRT2, FMNL2, FMR1, FNBP1, FNBP1L, FNDC3B, FNIP2, FOXM1, FOXN2, FOXN3, FOXP1, FREM1, FREM2, FRMD3, FRMPD4, FRYL, FRZB, FSTL1, FTH1, FTO, FUBP1, FUNDC1, FUS, FUT9, FXR1, FYN, FYTTD1, G2E3, G3BP1, G3BP2, GABBR2, GABRB2, GALNT16, GALNT18, GALNT2, GALNT7, GAPDH, GAREM1, GARRE1, GATA2, GATA4, GBE1, GCLC, GCLM, GCN1, GDPD5, GEN1, GFRA1, GHITM, GHR, GIT2, GJA1, GLCCI1, GLG1, GLI2, GLI3, GLIPR2, GLIS3, GLRX3, GLRX5, GLS2, GMDS, GMPS, GNAL, GNAQ, GNAS, GNB1, GNB1L, GNB4, GNE, GNL2, GNL3, GNPTAB, GNS, GOLIM4, GOLM2, GPATCH2, GPATCH8, GPC1, GPC4, GPC5, GPCPD1, GPHN, GPI, GPM6B, GPR107, GPSM2, GPX4, GRB10, GRB14, GREB1L, GRIA2, GRIP2, GSK3B, GSPT2, GSTA2, GSTCD, GSTM3, GTF2A1, GTF2IRD1, GTF3C1, GUF1, GULP1, GXYLT1, GXYLT2, H2AJ, H2AZ1, H2AZ2, H3-3B, H3-5, HACD2, HACE1, HAUS6, HDAC2, HDAC4, HDGF, HDGFL3, HDLBP, HEATR5A, HECTD1, HECTD4, HELLS, HELZ, HERC1, HERC2, HIBADH, HIC2, HIF1A, HINT2, HIPK2, HIPK3, HIVEP1, HJURP, HLCS, HMBOX1, HMCN1, HMGA2, HMGB1, HMGB2, HMGB3, HMGCR, HMGN1, HMGN4, HMMR, HNRNPA1, HNRNPA2B1, HNRNPA3, HNRNPAB, HNRNPDL, HNRNPH2, HNRNPH3, HNRNPM, HNRNPR, HNRNPU, HNRNPUL1, HOOK3, HOXA3, HOXA4, HOXA5, HOXA6, HOXA9, HOXB3, HOXB4, HOXB5, HOXC6, HOXC8, HOXC9, HP1BP3, HPS3, HS6ST2, HSD17B10, HSD17B4, HSP90AA1, HSP90AB1, HSP90B1, HSPA4L, HSPA5, HSPA8, HSPD1, HSPH1, HTT, HYOU1, IARS2, IBTK, ICA1, ICE2, IDE, IFNAR2, IFT122, IFT80, IGF1R, IGF2BP2, IGF2BP3, IGF2R, IGFBP2, IKZF2, IL1RAPL1, IL1RAPL2, IL4I1, IL6ST, IMMP1L, IMMP2L, INCENP, INPP4A, INPP4B, INPP5A, INPP5F, INPP5K, INTS2, INTS6, INTS8, IP6K2, IPO11, IPO5, IPO7, IPO9, IPPK, IQGAP1, IQGAP2, IREB2, ITCH, ITFG1, ITGA2, ITGA6, ITGA9, ITGAV, ITGB1, ITM2B, ITPK1, ITPR1, ITPR2, IVNS1ABP, IWS1, JADE1, JADE3, JAG1, JAG2, JAK1, JAK2, JAM3, JARID2, JMJD1C, JPT1, JUN, KALRN, KANK1, KANSL1L, KAT6B, KATNBL1, KCMF1, KCNG2, KCNIP4, KCNMA1, KCNQ1, KCNQ3, KCNQ5, KDM1A, KDM3A, KDM3B, KDM5A, KDM5B, KDM7A, KHDRBS3, KIAA0232, KIAA0753, KIAA1217, KIAA1328, KIAA1549, KIAA1549L, KIDINS220, KIF11, KIF13A, KIF13B, KIF14, KIF15, KIF16B, KIF18A, KIF23, KIF26B, KIF2A, KIF4B, KIF5B, KIRREL3, KITLG, KIZ, KLF12, KLF6, KLHDC1, KLHL14, KLHL15, KLHL7, KLHL9, KMT2C, KMT2E, KMT5B, KPNA2, KPNA4, KPNB1, KTN1, L3MBTL3, LAMA1, LAMA5, LAMB1, LAMC1, LAMP1, LAMP2, LARGE1, LARP1, LARP1B, LARP7, LASP1, LATS2, LBR, LCLAT1, LCOR, LCORL, LDAH, LDB2, LDLRAD3, LDLRAD4, LEF1, LETM1, LGR4, LHFPL2, LHFPL6, LIFR, LIG3, LIMS1, LIN28B, LIN9, LINGO2, LLPH, LMAN1L, LMBRD1, LMBRD2, LMNA, LMNB1, LMO4, LMO7, LNPEP, LONP2, LPCAT1, LPP, LRBA, LRCH1, LRMDA, LRP12, LRP1B, LRP4, LRP6, LRP8, LRPAP1, LRPPRC, LRRC28, LRRC4C, LRRC7, LRRCC1, LRRTM4, LTBP1, LUC7L3, LY75, M6PR, MACF1, MACO1, MACROH2A1, MAD1L1, MAF, MAFB, MAGI1, MAGI2, MAML2, MAMLD1, MAP1B, MAP2, MAP3K1, MAP3K21, MAP3K4, MAP3K5, MAP3K7, MAP4K4, MAPK11, MAPK12, MAPK3, MAPK4, MAPK8, MAPKAP1, MARCKS, MARCKSL1, MARF1, MARK1, MAST2, MAST4, MAT2B, MATR3, MBNL2, MBOAT2, MBTD1, MBTPS1, MCC, MCF2L, MCM6, MCPH1, MCTP2, MDK, MDN1, ME3, MED1, MED13, MED14, MED23, MED27, MEF2A, MEIS1, MEIS2, MELK, MEMO1, MESD, MET, METAP2, METRNL, METTL24, MEX3A, MEX3B, MFGE8, MGAT5, MIA3, MIB1, MICAL2, MICAL3, MID1, MINDY2, MINDY3, MIOS, MIPEP, MIPOL1, MLH1, MLLT1, MLLT3, MLXIP, MMP16, MMP24, MMS22L, MN1, MNAT1, MND1, MON2, MORF4L2, MOSPD2, MOV10L1, MPDZ, MPHOSPH6, MPHOSPH8, MRTFA, MSANTD4, MSH3, MSH4, MSH6, MSN, MT-ATP6, MT-ATP8, MT-CO1, MT-CO2, MT-CO3, MT-CYB, MT-ND1, MT-ND2, MT-ND3, MT-ND4, MT-ND4L, MT-ND5, MT-ND6, MTA1, MTA3, MTFR2, MTHFD1, MTHFD1L, MTPAP, MTPN, MTREX, MTSS1, MYBBP1A, MYH10, MYH9, MYLK, MYLK3, MYO1E, MYO6, MYO9A, MYO9B, NAA25, NAA35, NAALADL2, NACC2, NAP1L1, NARS1, NASP, NAV2, NBEA, NBR1, NCALD, NCAM1, NCAM2, NCAPD2, NCAPD3, NCAPG, NCAPG2, NCAPH, NCBP1, NCBP3, NCK1, NCKAP5, NCOA3, NCOA7, NDC1, NDC80, NDFIP2, NDUFS4, NEBL, NECTIN1, NECTIN3, NEDD4, NEK1, NEK9, NELL2, NEO1, NFAT5, NFIA, NFIB, NFXL1, NFYA, NFYB, NGLY1, NHS, NHSL1, NIPSNAP2, NISCH, NKAIN2, NKAIN3, NKD1, NKTR, NLGN1, NLGN4Y, NLK, NMT2, NNT, NOC3L, NOL10, NOL11, NOL8, NOLC1, NONO, NOTCH1, NOTCH2, NOVA1, NOX3, NOX4, NPAS3, NPM1, NPNT, NPTN, NR1H3, NR2C1, NR2F1, NR2F2, NR3C2, NR6A1, NRF1, NRIP1, NRP1, NRXN1, NRXN3, NSA2, NSD3, NSUN2, NT5C3A, NT5DC1, NTNG1, NUAK1, NUBPL, NUCB2, NUCKS1, NUCLEOLIN, NUDT16L1, NUF2, NUP153, NUP155, NUP188, NUP205, NUP37, NUP50, NUP58, NUP85, NUP93, NUP98, NUSAP1, NXPH1, OBI1, OCIAD1, ODC1, ODF2, OGA, OGT, OLA1, ORC5, OSBPL1A, OSBPL5, OSR1, OXSR1, P4HB, PABIR1, PABPC1, PACSIN2, PAFAH1B1, PAIP1, PAK1, PAK3, PALS1, PAPSS1, PARD3, PARD3B, PARN, PARP1, PARVB, PATJ, PATZ1, PAWR, PAX2, PBRM1, PBX1, PBX3, PCCA, PCDH10, PCDH17, PCDH18, PCDH7, PCDH9, PCDHGC3, PCGF3, PCID2, PCM1, PCMTD1, PCNA, PCNT, PCNX1, PCNX2, PCSK5, PDCD10, PDCD11, PDCD5, PDCD6IP, PDE10A, PDE3A, PDE3B, PDE4D, PDE7B, PDE8A, PDGFA, PDGFD, PDHA2, PDHX, PDIA3, PDIA4, PDIA6, PDK3, PDLIM1, PDLIM5, PDPK1, PDS5B, PDSS2, PDZD2, PDZD8, PDZRN3, PDZRN4, PELI3, PER2, PEX2, PGBD5, PGGT1B, PHACTR2, PHF12, PHF14, PHF21A, PHF3, PHF6, PHIP, PHKB, PHLDA2, PIAS1, PIAS2, PIBF1, PIEZO2, PIGK, PIK3C3, PIK3CA, PIK3CB, PIK3R1, PINX1, PIP4K2A, PIP5K1B, PITRM1, PKDCC, PKLR, PKNOX1, PKP4, PLA2R1, PLAA, PLAG1, PLBD1, PLCB1, PLCB4, PLCE1, PLCL2, PLEKHA5, PLEKHG1, PLEKHH1, PLIN2, PLOD1, PLRG1, PLS3, PLXDC2, PLXNA4, PLXNB2, PLXNC1, PNISR, PNN, PNPT1, PNRC1, PNRC2, PODXL, POGLUT2, POLA1, POLQ, POLR2B, POLR3A, POLR3B, POPDC1, POR, POSTN, POT1, POU2F1, PPARGC1A, PPFIA1, PPFIA2, PPHLN1, PPIA, PPIB, PPIG, PPIP5K2, PPM1B, PPM1H, PPM1K, PPP1CB, PPP1CC, PPP1R12A, PPP1R13B, PPP1R2, PPP1R21, PPP1R9B, PPP2CA, PPP2R5C, PPP2R5E, PPP3CB, PPP3R1, PPP4R4, PPP6R3, PPWD1, PRDM10, PREP, PREX2, PRKAA1, PRKAR1A, PRKAR1B, PRKCA, PRKCI, PRKDC, PRKN, PRLR, PRMT3, PRMT8, PROM1, PRPF8, PRPSAP2, PRR14L, PRR16, PRR5, PRRC2B, PRRC2C, PRTFDC1, PRTG, PSAP, PSIP1, PSMA2, PSMA4, PSMA6, PSMA7, PSMB7, PSMC3, PSMD1, PSMD12, PSMD14, PSME4, PSPC1, PTBP1, PTBP3, PTCH1, PTDSS1, PTEN, PTGR3, PTK2, PTN, PTP4A1, PTPN1, PTPN12, PTPN13, PTPN14, PTPN21, PTPN3, PTPRD, PTPRF, PTPRG, PTPRK, PTPRN2, PTPRO, PTPRQ, PTPRS, PTPRT, PTPRU, PTPRZ1, PUM2, PUM3, PUS10, PXDN, QKI, QSER1, R3HDM1, RAB11FIP2, RAB1B, RAB27A, RAB2A, RAB3GAP1, RAB3GAP2, RAB8B, RABGAP1L, RABGGTB, RACGAP1, RACK1, RAD17, RAD21, RAD23A, RAD23B, RAD51B, RAD54B, RAI14, RALGAPA1, RALGPS2, RAN, RANBP1, RANGAP1, RAP1B, RAP1GDS1, RAPGEF2, RAPH1, RARB, RARS1, RASA2, RASAL2, RASGRP1, RASSF8, RBBP4, RBBP8, RBFOX1, RBM26, RBM3, RBM39, RBMS1, RBMS3, RBMXL1, RC3H1, RCAN3, RCBTB1, RCN2, RCOR1, RCOR3, RDH10, RDX, RECK, REEP1, REEP5, RERE, RERG, REV3L, RFC1, RFTN2, RFX3, RGS7, RHOA, RHOT1, RIC8B, RICTOR, RIMBP2, RIMKLB, RIOK3, RIPOR3, RLF, RMND1, RNASEH2B, RND3, RNF11, RNF111, RNF13, RNF20, RNF38, RNGTT, ROBO1, ROBO2, ROCK1, ROCK2, ROR1, ROR2, RORA, RPAP3, RPF2, RPGR, RPL10A, RPL11, RPL13, RPL14, RPL15, RPL17, RPL19, RPL21, RPL22, RPL23, RPL23A, RPL3, RPL36AL, RPL4, RPL5, RPL6, RPL7, RPL7A, RPL7L1, RPL8, RPL9, RPLP0, RPLP1, RPLP2, RPN1, RPN2, RPRD1B, RPS10, RPS12, RPS14, RPS15, RPS17, RPS19, RPS2, RPS23, RPS24, RPS26, RPS27A, RPS28, RPS3, RPS3A, RPS4Y1, RPS6, RPS6KA5, RPS6KA6, RPS6KC1, RPS8, RPSA2, RREB1, RRM1, RRM2, RRP15, RRP1B, RSBN1L, RSL1D1, RSL24D1, RSRC1, RSRC2, RSU1, RTF2, RTKN2, RTN4, RTTN, RYR2, SACS, SALL1, SAMD11, SASH1, SASS6, SBF2, SBNO1, SCAF11, SCAF4, SCAI, SCD5, SCFD2, SCUBE1, SDC2, SDCBP, SDF4, SDK1, SEC14L1, SEC16A, SEC24A, SEC24B, SEC62, SEC63, SECISBP2, SEL1L, SEMA3A, SEMA3D, SEMA4D, SEMA5B, SEMA6A, SENP6, SENP7, SEPTIN2, SEPTIN9, SERBP1, SERINC1, SERINC5, SERPINI1, SESN3, SESTD1, SET, SETBP1, SETD3, SETX, SF3B1, SFPQ, SFSWAP, SGCD, SGCG, SGCZ, SGMS2, SGO1, SGPL1, SH2D6, SH3BGRL, SH3GL1, SH3GLB1, SH3KBP1, SH3PXD2A, SH3RF1, SHANK2, SHISA9, SHOC2, SHROOM2, SHROOM3, SIK2, SINHCAF, SIPA1L1, SIPA1L2, SKA2, SKAP2, SKI, SKIC3, SKP1, SLC12A2, SLC12A4, SLC16A10, SLC16A7, SLC23A2, SLC25A12, SLC25A20, SLC25A3, SLC25A36, SLC25A6, SLC2A13, SLC30A5, SLC30A9, SLC35F1, SLC38A10, SLC38A2, SLC39A10, SLC39A14, SLC44A5, SLC4A7, SLC6A15, SLCO3A1, SLF1, SLF2, SLIT2, SLIT3, SLK, SLX4IP, SLX9, SMAD3, SMAD6, SMAP1, SMARCA2, SMARCA4, SMARCA5, SMARCAD1, SMARCC1, SMARCE1, SMC2, SMC3, SMC4, SMC5, SMC6, SMCHD1, SMG1, SMG6, SMS, SMYD3, SNRPF, SNTG1, SNX14, SNX2, SNX32, SNX5, SOBP, SORBS1, SORCS2, SORCS3, SOX5, SOX6, SPAG16, SPARC, SPAST, SPATS2L, SPC25, SPCS3, SPDL1, SPECC1L, SPEF2, SPEN, SPIDR, SPOCK1, SPOCK3, SPON1, SPOPL, SPPL2A, SPPL2C, SPRED1, SPRED2, SPSB4, SPTAN1, SPTBN1, SPTLC1, SPTLC2, SREK1, SRFBP1, SRGAP1, SRPK1, SRPRA, SRRM1, SRSF10, SRSF2, SRSF3, SRSF5, SRSF6, SRSF7, SS18, SSB, SSBP2, SSBP3, SSR1, ST3GAL3, ST3GAL6, ST6GALNAC3, ST6GALNAC5, STAU1, STK3, STK38L, STK39, STMN1, STOX2, STRAP, STX2, STXBP4, STXBP5, STXBP6, SUB1, SUCLA2, SUCO, SUGCT, SUGP2, SUGT1, SULF2, SUMO2, SUN1, SUPT20H, SURF4, SUSD6, SVEP1, SVIL, SYNCRIP, SYNE2, SYNJ1, SYNJ2, SYNM, SYNRG, SYT1, SYT11, TAAR9, TACC3, TAF3, TAF6, TAFA2, TAFA5, TAPT1, TARS3, TAX1BP1, TBC1D22A, TBC1D23, TBC1D5, TBC1D9, TBCA, TBCD, TBL1X, TBL1XR1, TBX18, TCERG1, TCF12, TCF20, TCF25, TCF7L2, TCP1, TCTN3, TDG, TEAD1, TENM2, TENM3, TENM4, TENT2, TENT4A, TENT4B, TERF1, TEX10, TFPI, TGFB1, TGFB2, TGFBR1, TGFBR3, THADA, THBS1, THRAP3, THSD4, THSD7B, TIAL1, TIAM1, TIAM2, TIMM13, TIMM44, TIMP3, TJP1, TJP2, TKT, TLE1, TLE4, TLL1, TM9SF2, TM9SF3, TMCC1, TMED10, TMED2, TMED5, TMED7, TMEM108, TMEM131, TMEM131L, TMEM132C, TMEM161B, TMEM184C, TMEM87A, TMPO, TMSB15B, TMTC1, TMTC2, TMTC3, TMTC4, TMX3, TMX4, TNIK, TNKS2, TNPO1, TNRC6A, TNRC6B, TNS3, TOMM20, TOMM70, TOP2A, TOP2B, TOP3B, TOX, TOX3, TP53BP2, TPD52, TPI1, TPM1, TPM3, TPP2, TPR, TPT1, TPX2, TRA2A, TRABD2B, TRAM1L1, TRANK1, TRAPPC8, TRIM2, TRIM24, TRIM33, TRIM71, TRIP11, TRIP12, TRIP13, TRMT1L, TRPM3, TRPM7, TRPS1, TRRAP, TSC2, TSHZ1, TSHZ2, TSNARE1, TSPAN14, TSPAN18, TSPAN3, TSPAN4, TSPAN5, TSPAN9, TTBK1, TTC1, TTC14, TTC21B, TTC27, TTC28, TTC39B, TTC39C, TTK, TTLL12, TUBA1A, TUBA1B, TUBA3E, TUBB, TUBB6, TUBGCP5, TULP3, TULP4, TUSC3, TUT4, TWSG1, TXN, U2SURP, UBA2, UBA6, UBAC2, UBAP2, UBE2C, UBE2D1, UBE2D2, UBE2D3, UBE2E2, UBE2E3, UBE2L3, UBE2R2, UBE2V2, UBE2W, UBE3A, UBE3D, UBE4B, UBL3, UBQLN1, UBR1, UBR5, UBTF, UFL1, UGGT1, UGGT2, UHRF1, ULK2, UNC13B, UNC5C, UNC79, UNC80, UQCRC1, UQCRC2, USP1, USP24, USP33, USP34, USP46, USP6NL, USP8, USPL1, UST, UTP20, UTRN, UXS1, VAPA, VAV2, VCAN, VCL, VCP, VEGFC, VGLL4, VIM, VMP1, VPS13A, VRK1, VSTM4, VTA1, VTI1A, VWA8, WAC, WASHC2C, WASL, WBP4, WDR1, WDR36, WDR37, WDR44, WDR47, WDR7, WDR70, WEE1, WNT4, WNT6, WT1, WTAP, WWC1, WWC2, WWOX, WWP1, XKR4, XPA, XPO1, XRCC4, XRCC5, XRN1, XRN2, YAP1, YBX1, YBX3, YEATS2, YLPM1, YME1L1, YTHDC1, YTHDC2, YTHDF3, YWHAB, YWHAE, YWHAG, YWHAH, YWHAQ, YWHAZ, ZBED1, ZBED4, ZBTB1, ZBTB46, ZC3H11B, ZC3H13, ZC3H7A, ZC3H8, ZCCHC24, ZDHHC14, ZDHHC17, ZEB1, ZEB2, ZFAND3, ZFAND5, ZFHX3, ZFHX4, ZFYVE26, ZMIZ1, ZMYND11, ZNF207, ZNF326, ZNF385B, ZNF407, ZNF423, ZNF438, ZNF462, ZNF503, ZNF516, ZNF518B, ZNF521, ZNF536, ZNF608, ZNF618, ZNF644, ZNF654, ZNF706, ZNF711, ZNF804A, ZNF804B, ZNF821, ZSWIM5, ZYX
Column: mmc5.xlsx-Sheet1-The_marker_genes_of_sub-group_of_supporting_cells_in_snRNA-seq

Paper: PMC11976570 (part 1 of 2)
